Paper: PMC6132645
Gene lists read by software from the paper's tables and supplementary files (Rummagene). Names were converted to human gene symbols, whatever the organism studied; row order is not kept.

Column: 441_2018_Article_2842.nxml--Gene_name
Caption: The thermal cycling conditions were 2 min at 95 °C (enzyme activation), followed by **1**  qPCR primersACTACOL1A1SPTAN1SPTBN1SPTBN2SPTBN4SPTBN5YWHAZ
Genes (8): ACTA1 COL1A1 SPTAN1 SPTBN1 SPTBN2 SPTBN4 SPTBN5 YWHAZ
